Source: Rummagene, which extracts columns of genes from supplementary tables. Genes are given as human symbols even where the study used another organism, and not in the table's order.

Genes (971): TMC4, FBLIM1, CHI3L1, RCN2, TMEM120A, SLC23A1, PALS1, SLC7A5, FADS1, NNMT, CNTN4, GZMB, SLC44A1, LSM2, STRA6, CTNND1, C3orf85, NR4A1, KIF16B, PRRG4, FCN3, SLC9B2, PACSIN3, SLC25A23, AKAP9, LIMA1, RAD54L, THY1, CALU, ADA, FUCA1, ETFDH, CMSS1, TRIAP1, KIF2C, TRIP13, MIS18A, TMEM170A, PYCR1, MRTO4, PHLDA1, FOXD2, GPA33, GNG12, TRIM65, CGN, LAMTOR3, ZCCHC7, AHCYL2, ABCG2, KIF14, GLTP, METAP2, AKAP19, SHCBP1, BTNL3, HSD17B2, FAM131B, SLC35D3, CHP2, TINCR, NR2F6, ORC6, B4GALNT2, EPB41L3, SLC26A2, CDR2L, NCOA4, PRR7, CEACAM5, MZT1, NCAPD3, KPNA2, FANCG, ALAS1, EIF3B, HTRA3, FANCD2, COL4A1, SIRT6, VIL1, BMAL2, MYORG, TEX11, ARMC10, CCN4, NADK, ARHGAP10, SEPHS2, NMU, ADAM12, TPRG1L, VAMP8, PWP1, STX3, FZD5, ITGA5, RNASEL, DDX56, RETSAT, PEX26, SMPDL3A, OLFML2B, CBX3, RASSF6, DNA2, SLC16A1, AJUBA, LYAR, ZG16, NUP85, SRI, SLC39A10, SATB2, TMEM132A, CLCN2, SGMS1, ATP8B1, EGR3, DSCC1, ACSL4, LRP8, ERVMER34-1, CALM1, NUP133, NEIL2, CPM, RIPPLY3, UGP2, GTSE1, CD2AP, PAPSS2, CORO2A, INHBA, CLRN3, PUS1, CPT1A, ABCE1, PRR5L, PKIB, FAP, FSTL3, TMEM109, WBP1L, MAD2L2, LPCAT3, ADAMTS12, PPM1H, SLC39A6, BAG2, MINDY1, EPAS1, VILL, EPS8, INTS13, ARHGAP44, HSPA4L, EIF4E3, MTHFD1L, TRIM7, ANKS4B, PLA2G3, SUZ12, DBF4B, CDC123, ERCC6L, SLC39A5, PLEKHG6, PPDPF, LRP10, TEDC2, CSE1L, B4GALNT4, CDKN2B, ABHD3, H2BC5, C2CD4A, HAPLN3, PHLPP2, PHF10, PAQR5, LZTS3, CBFB, BTBD3, VPS26C, ACSF2, GRAMD2B, PLEKHA7, SLC44A4, USP53, SRM, THBS2, TTC38, SLC1A1, RIOK3, SLC25A34, USH1C, DCAF11, SOWAHB, SMARCC1, CDC45, PTPRF, COL8A1, FCGRT, PDPN, SYNCRIP, ABHD4, SMIM32, SSX2IP, XK, SULF1, TMEM82, PAICS, MISP, MCM3, TCEA3, UBE2A, RBM28, METRNL, TP53INP2, GPR3, VSIG10, FAM131C, SESN2, NASP, NQO2, HRCT1, C1orf21, GRAMD4, AMPD2, UGT1A10, CA9, SUGCT, CDH3, FAM135A, TMEM37, HNF1B, AKR1B10, MS4A12, CDCA4, HOMER1, HIGD1A, CXCL6, STC1, ATP1B3, LYSMD2, PEMT, BUB1, SSRP1, NUP107, PPARG, ANKRD9, GUCA2B, FAM107B, EIF5AL1, GPBP1L1, GNAQ, FBXO6, DUSP4, MLX, DNAI4, CHP1, TMPRSS2, ACVR1B, CLMN, PGAP3, SH3KBP1, CAMK2N1, NAT1, BNIP3, CHN1, HSD17B11, CMAS, CDC42SE2, GAREM1, RHOC, JAG2, ABCB1, DGKZ, PTPN14, LYPD6, PLCD3, MGAT4A, EDNRA, DSC3, HNRNPC, STK38, GALK1, TPRN, SLC9A3, NOL3, SCIN, NOX4, RMDN2, NKX3-1, FADS2, DGAT2, GBA3, EXOSC9, TRAP1, SLC2A13, RUVBL1, POLR3G, SERINC2, FOSL1, ULBP3, CBX2, MGLL, FMO5, RHOU, PJA1, PRSS3, PLS1, TACC3, KBTBD11, SPRED2, CA12, DONSON, MYC, UHRF1, MTHFD2, GPD1L, GPR180, BGN, ACOX1, TLR2, NPM1, NMD3, SOWAHA, FAM3D, PTK6, STK3, LANCL3, LGALS4, PRKACB, VIPR1, MAPRE3, DCDC2, ARRB1, DPP7, CDCA5, FABP1, WSCD1, FAM161B, MGST3, SEMA6A, SH3BGRL2, DHRS9, ENPP3, ELP1, ACAA1, PLXNA2, PBK, ITM2C, LMBRD1, CAPN2, MGAT4B, KCNK5, TINAG, ESM1, MYO15B, ACADS, PRR15, KALRN, MYO1D, SMKR1, SMS, TJP3, GFUS, TNFSF9, GCNT2, EDN3, PLCE1, RNF10, ACSL5, CDH17, COL5A2, GALNT12, GAB1, KAT2A, CAST, DDX10, ALKBH2, BPNT1, XPOT, CPXM1, NHSL3, ALCAM, ZFYVE28, BEST4, SNX10, MIER3, TRIM72, DKC1, KIFC3, EIF5A2, HPGD, STX2, CD164, PLXNA1, ST7, CCN1, CEACAM1, B3GNT3, EFNA3, MTFR2, PHF20, RETREG2, YBX3, RCBTB1, ABHD5, RNF5, CTSZ, PCK2, CLDN23, TXNRD3, RGS1, CPSF3, NOP56, TRPM2, SORD, NUCLEOLIN, SPMIP4, PRKCD, FOSB, TLCD4, CPNE7, ZFAND2B, PDCD6IP, SMIM14, HHLA2, CTPS1, IFITM2, TFR2, PRXL2A, FUT8, PACSIN2, LLGL2, MARVELD3, LEPROT, TMEM63C, TRIT1, TLCD3A, TPX2, ZC3HAV1L, CDCA2, WNT2, DAB2IP, RSL1D1, SNX30, SKA3, WRAP53, ZSWIM3, NAAA, MATCAP2, PHYH, CXCL3, SCD5, SLC43A1, GGT6, UGT2A3, EPB41L1, CKAP5, C1orf210, PIGG, LOXL2, COL10A1, PHGR1, TGOLN2, PUS7, SCAMP2, CD44, NUF2, UBE2C, TCTA, ATG4D, NMB, HADHB, FZD3, MEP1A, TONSL, LZIC, SLC12A2, KIF13B, STX12, CA2, MMP3, DDIAS, IFNG, ARHGEF37, KLC4, TEX30, ENTR1, ENTPD5, RIPK2, ALYREF, DHRS11, SLC51A, DBF4, MCU, TEAD4, CYP2B6, SH3PXD2B, SLBP, CCNF, MMS22L, SLC41A2, ODF2, CIP2A, CHSY1, TIMP1, DTX4, FCGR1A, ZFYVE1, KDELR3, DYRK2, DDX21, TSR1, GTPBP4, TBX20, PLK1, PBX1, CGREF1, TMEM171, ENTPD8, HADHA, TSPAN7, SMPD1, SPP1, MTUS1, KLC3, ACO2, TMEM236, GREB1, SHD, CAD, CD276, MAGI3, TMEM184A, ATP23, TSPAN3, COL6A3, DUOXA1, KIAA1671, EPHX4, ACADVL, PARP1, CDCA3, IPO5, ANKS6, A1CF, HCCS, PPM1A, RFK, AOC1, PEX11A, ENTREP2, DHDDS, CKAP2L, OPTN, SOS2, TTLL4, ATP10B, MOB3B, SETD7, BTNL8, WASL, GPR39, SPPL2A, NOP58, UBE2O, PGM1, SLC9A1, AP3S2, NUP205, MOGAT2, MAP3K6, LYPD8, NR5A2, LARGE1, TGFA, EIF4EBP2, CD82, CEACAM7, TMEM39A, ARHGAP17, RRP12, SERINC1, SPATS2L, HIP1, SIX1, KIFAP3, RALB, BMS1, PPAT, CMBL, CASP7, CKAP2, TTC22, NAT10, PLPP1, UBA2, CHMP4B, H2AC6, ID1, EPB41L4B, CCT4, MDFI, BTD, SMCO2, SCAP, CDKN1A, PPP1R14D, DPP10, RAN, TMX3, TMEM131, SLC29A1, TMEM45B, SF3B3, PPIL1, RNF185, CHMP1B, POGLUT2, MYO7A, PLAC8, CENPH, EPOP, LCN2, APOBR, COL17A1, SLC1A3, HAUS6, GEMIN4, RANGAP1, P3H1, TRIM36, SECTM1, CXCL1, BKGD, MRGBP, CWH43, NKRF, LRRC1, RAVER2, POLR3D, ASB8, CTDSP2, GMPS, COL11A1, HMGB1, SUPT16H, HYCC2, CCNE1, NHSL1, HPS1, CLEC5A, LRATD1, NPM2, ACOT8, LIMK1, CCNO, ACAA2, ADCY9, MRPS27, GRIN2D, MAD2L1, SLC4A11, ANKRD40CL, GPAT3, CXCL8, AUNIP, CROT, SLC25A20, GPR15LG, ANKRD13B, PSEN1, SGK2, GUCA2A, DOLPP1, ACSS2, PCDH17, NOLC1, CXCR1, HECTD3, NUP93, CCDC68, NR1I2, AQP8, C11orf86, SLC35F5, PARP2, TRIB3, SEC14L2, MAPK13, NXPE4, TMEM54, MAP2K2, ENTPD1, SHMT2, LIMS1, TNFSF10, BRPF3, LRRC31, LGALS3, OTOP2, NGEF, TMEM92, POLE3, ENOPH1, STC2, UBE2S, TFDP1, TEX10, EGFL6, GDPD3, PRPS1, PRRX1, NEURL1B, C1orf115, CDC50B, MAVS, HSPD1, ASCC3, TMEM237, CYP27B1, ANP32B, RELL1, WARS1, NT5DC2, GNL3, CHTF18, ACAN, SLC30A10, FMO4, LY6E, ANO6, BSG, TST, MAST2, IMPDH1, PLK3, UGDH, SKA1, NAA25, E2F1, RTN4, PTTG1, MCIDAS, SLC9A2, HMGA1, PRMT1, FANCA, PPP2R3A, COL1A1, TSPAN1, FTSJ1, COCH, VSIR, TBCD, CACFD1, UGT1A8, RAB5B, GNA11, KIF18A, PRSS8, DDX31, KRT20, ZWILCH, ENPP1, DIMT1, HSP90AB1, XPO4, RILP, SLC26A3, CDC25B, C1orf216, LZTS1, TNNI3, C1orf198, R3HDM1, ADISSP, TSPOAP1, TOM1L2, SET, KCNJ11, NEU3, GCNT3, MCM10, TMT1A, SLC22A5, CHCHD6, ANO10, METTL16, PTPRJ, LPCAT1, GAL, HMGCS2, RANBP1, SLC6A6, RPL22L1, CCNB1, PDE6A, PANK3, ADAMTS4, WDR3, COL7A1, KIF18B, MRPL17, NOC3L, FCGR3A, CMTM7, SULT1A2, TMEM59, KIF23, TMEM127, CNNM4, PGCKA1, DLX6, NR3C2, SPON2, SPTBN2, ENC1, HTATIP2, RAPGEFL1, LRCH1, OAS1, ZFAND3, SLC51B, AFG2A, HNF4A, MPC1, NXPE1, CDK2, ANP32E, B3GNT8, HNRNPU, PARVB, SASS6, BCAR3, UPP1, STAP2, WDR75, CPTP, SYNPO, CTSA, SLC35D1, CPLX1, LGR4, RBM47, BYSL, TDP2, TMIGD1, MARCKS, ADAMTS2, PLPBP, CXCL2, ADTRP, DRAM1, NEDD1, ANLN, ZBTB7B, TYRO3, SLC38A4, PTPRH, PADI2, PLIN3, P2RX4, CDHR5, LARGE2, SLC17A4, PACC1, CDHR2, CEP55, STRADB, CA4, HYCC1, LRRC75A, LRRC19, WDR43, SIAE, RCC2, IL6R, DCUN1D5, SFXN5, HASPIN, DCLRE1B, RRP1B, ELOVL5, IGSF9, TCOF1, PDPK1, CLCA4, HELLS, SULT1B1, BCL2L12, TGIF2, NONO, PCID2, XIAP, TSPAN8, ALS2, PHF19, PSAT1, NFE2L3, IGSF3, RFWD3, CTHRC1, PLCD1, CEP78, HSD11B2, CCT6A, SLC6A9, MDM2, PRPF4, TP53I3, PAXX, HEYL, LRRC66, PBLD, GSTO2, TRIM29, CDC42BPA, STYK1, MAPK3, GNA13, RIOK1, DERA, MMP12, PLS3, CST1, ATP6V0D1, RFX5, CCL28, PKMYT1, AGFG2, PCSK5, ZMYND19, PUM3, GRAMD1A, COBL, ECT2, TP73, SDCBP2, NOB1, ESPN, CDK4, ABCD3, ECEL1, PITPNB, APPL2, MIA2, SLC25A22, CUL4A, IARS1, XYLT1, NMT2, FOXJ1, COL12A1, ZNF618, MARK2, DUSP14, ILF3, HAGHL, ATP11A, SLC11A1, SSB, USP2, ASB13, PALS2, COL1A2
Column: mmc1.xlsx-Supplementary_table_5-Unnamed_36

Genes (966): PHLPP2, USP53, PTPRH, CDCA2, CDCA5, LYAR, WSCD1, ECEL1, MARVELD3, NR2F6, TPRG1L, ENPP3, SLC26A3, GNAQ, SGK2, RTN4, RMDN2, ITGA5, GLTP, METRNL, INHBA, TMEM170A, MOGAT2, PBLD, NMB, ACADS, PARVB, SCAMP2, CA9, TSPAN7, ABHD4, RFX5, IPO5, SIX1, DIMT1, GREB1, RNASEL, SASS6, TGOLN2, DCLRE1B, BCL2L12, BPNT1, PEX11A, SLC2A13, ASB13, TEX11, STX2, H2AC6, CDC25B, TEAD4, ACAN, OPTN, ANKRD9, TYRO3, MGAT4A, KPNA2, MTUS1, SULT1A2, OTOP2, PLPP1, MCM3, HCCS, TMEM184A, CLCA4, TGIF2, LRP8, PLXNA2, RAVER2, TDP2, RRP1B, CALM1, ENC1, P2RX4, SPMIP4, CXCL3, USP2, CDKN2B, C1orf216, STX12, CHSY1, CYP2B6, ADAM12, RGS1, SYNPO, TLCD3A, HSD17B11, CENPH, PWP1, GUCA2B, ANKS6, PADI2, MAPK3, PHF10, TMEM127, RUVBL1, SLC6A9, ACADVL, PLCD3, SLC38A4, BTNL8, CLEC5A, SSX2IP, KIF13B, CCT4, TMEM39A, CXCL8, CPXM1, TRIT1, CXCL6, PPM1A, PALS1, HMGA1, DBF4B, KIAA1671, EPAS1, SLC22A5, ANKRD40CL, GUCA2A, DCUN1D5, GNA11, PTPRF, DDX56, POLR3D, SLC17A4, DHDDS, FZD3, TRIM72, TP53INP2, CTHRC1, HIGD1A, SOWAHA, CCNE1, NPM2, XK, RCBTB1, VILL, BSG, NOLC1, MAPRE3, KAT2A, PJA1, RANGAP1, BTBD3, TMEM120A, COBL, COL10A1, ATP10B, RETREG2, PUS1, GALK1, XPOT, ABHD3, LRRC66, COL1A1, LRRC75A, ANP32E, NKX3-1, TTLL4, SMPD1, GBA3, ADAMTS4, PHF19, MGAT4B, MYC, HMGCS2, STX3, NOC3L, CHI3L1, HNF4A, SLC9A3, MTFR2, DERA, C1orf210, PHYH, EPB41L1, MAGI3, ZCCHC7, RETSAT, HSPA4L, MARCKS, ETFDH, CTPS1, SLC6A6, EIF5A2, FANCG, ENTPD1, ZBTB7B, TBX20, SCD5, SKA3, ESPN, DGAT2, POLR3G, SATB2, CA2, UGP2, TSPAN8, HSPD1, C2CD4A, ZFYVE1, NASP, NUCLEOLIN, STK38, CXCR1, MGST3, IL6R, BRPF3, MAD2L2, GGT6, TPRN, TSPAN1, CPT1A, MDM2, ALKBH2, CXCL1, SLC43A1, SEMA6A, FMO5, FOXJ1, TONSL, PCSK5, MINDY1, ULBP3, SLC12A2, TNFSF10, COL11A1, HYCC1, NEU3, MAP3K6, TCOF1, CBFB, CCN4, CHP2, ELP1, MIS18A, PAXX, CNNM4, SFXN5, KIF23, HYCC2, TXNRD3, CD44, ABCG2, MDFI, IGSF9, RIPK2, ITM2C, SH3PXD2B, SUZ12, FAM161B, DAB2IP, LYSMD2, SLC44A1, DNA2, ABCE1, ANP32B, ADA, PPIL1, SMPDL3A, MRPS27, WNT2, SPATS2L, HAPLN3, ASB8, THY1, TMEM171, CMSS1, FBXO6, CHMP1B, CGREF1, TMEM131, RNF10, HRCT1, SLC16A1, PHGR1, PAICS, SLC30A10, VSIR, NHSL3, PRR5L, TMEM82, FAM135A, DUOXA1, FADS1, TMEM54, RSL1D1, TPX2, CEACAM5, ARHGEF37, SHD, UGDH, GMPS, PIGG, FZD5, UGT2A3, LIMA1, ERVMER34-1, MCU, C1orf198, LPCAT1, WDR3, CD82, COL6A3, NNMT, CMBL, DLX6, SRI, GCNT3, CLCN2, COL7A1, SULT1B1, P3H1, TMX3, CDKN1A, CDCA3, CORO2A, PRMT1, EPHX4, CCT6A, SETD7, NCAPD3, LIMK1, TLCD4, HAUS6, SF3B3, ENTPD8, BAG2, MTHFD1L, UBE2C, TMEM236, PLK3, FANCD2, DPP7, HIP1, TEX30, HNRNPC, TFR2, CXCL2, SIRT6, SLC26A2, SLC9A1, SGMS1, HSD17B2, CDC42SE2, WARS1, PTPRJ, TMEM37, NR5A2, ODF2, PRR15, PPAT, HECTD3, HOMER1, CKAP2L, BYSL, EPOP, TSPOAP1, C11orf86, ACVR1B, SH3KBP1, FAM131C, FUT8, B4GALNT4, PGM1, XIAP, DPP10, EIF4E3, TMEM237, TEDC2, ELOVL5, ADTRP, ARRB1, SLC29A1, CEACAM1, LRRC31, KIF16B, DGKZ, MS4A12, APOBR, CGN, APPL2, XYLT1, CDK2, CROT, SIAE, NAA25, PPDPF, GPR15LG, CNTN4, TMEM59, BTD, DBF4, SMARCC1, EDN3, BNIP3, TSR1, CCN1, TTC22, RIOK3, FUCA1, TBCD, CTDSP2, AUNIP, PSAT1, ANKS4B, BKGD, CDH17, CBX3, KIFC3, RELL1, ABCB1, MZT1, UHRF1, PRR7, TRIM36, SERINC2, MAP2K2, KIF14, SSB, CTSZ, SPON2, SLC39A6, TP73, TFDP1, PITPNB, KDELR3, R3HDM1, A1CF, MYO15B, PRRG4, PCK2, NXPE4, IGSF3, MRPL17, PBK, PPP1R14D, FCGRT, TTC38, ATP11A, NMU, ENTR1, TST, GRIN2D, NQO2, POLE3, CUL4A, RFK, SLC44A4, SOS2, DDX21, ZFAND2B, CASP7, GTPBP4, TMC4, ENTPD5, CPLX1, LRRC1, ADISSP, COL4A1, MMP12, PRPF4, PDPK1, DCAF11, CD276, MIA2, GAL, MMS22L, NKRF, EPB41L3, CD2AP, CA4, COL5A2, NUF2, TEX10, SLC51A, MAVS, VSIG10, SEC14L2, TMEM132A, CLDN23, RRP12, TRIM65, NEIL2, EFNA3, TACC3, CDCA4, WDR43, PLAC8, NOP58, TMEM109, SUPT16H, ZG16, NMT2, STRADB, NOB1, KIFAP3, NGEF, COL12A1, TRAP1, LARGE1, PRSS3, SLC35D3, SH3BGRL2, CDH3, FABP1, LARGE2, HSP90AB1, SORD, NONO, ALCAM, EPS8, AKAP19, SET, POGLUT2, STYK1, MPC1, PEMT, CTNND1, ARHGAP10, SNX30, TGFA, METAP2, NPM1, ORC6, USH1C, UBA2, FOSB, PACSIN3, CMTM7, KCNK5, SULF1, CHMP4B, KLC4, SLC35D1, B3GNT3, LANCL3, MCM10, NFE2L3, TOM1L2, GEMIN4, ENTREP2, SCAP, NR3C2, RBM47, KIF2C, CEP78, PLK1, IFNG, WBP1L, GNL3, NXPE1, CHN1, UBE2A, ZFYVE28, KLC3, ADAMTS12, LGR4, COL1A2, GNG12, PANK3, PDPN, SHMT2, LRATD1, EIF3B, SLC51B, DUSP4, CCL28, HASPIN, KIF18A, NR4A1, ATP1B3, EXOSC9, HPGD, GNA13, GPR39, CYP27B1, ACO2, ACAA1, DTX4, PLS1, RCC2, GRAMD4, RILP, ATP23, CACFD1, ZFAND3, ACSL5, PLPBP, FAP, DDX31, AJUBA, MTHFD2, ENPP1, AMPD2, EDNRA, SLC4A11, AHCYL2, AQP8, TINCR, CLRN3, FOSL1, PRKACB, KALRN, EGR3, NUP107, PARP2, GFUS, AP3S2, RNF185, TP53I3, SMIM14, GDPD3, GRAMD2B, SLC9A2, PPP2R3A, LGALS4, TMPRSS2, PCID2, FMO4, NT5DC2, CALU, GRAMD1A, TINAG, KRT20, PKMYT1, ACOX1, NR1I2, SLC39A5, SPPL2A, RHOC, PLEKHA7, LPCAT3, NOL3, PHF20, PUS7, TMEM92, LAMTOR3, MRGBP, HPS1, HAGHL, RAD54L, TCEA3, IMPDH1, FBLIM1, SLC35F5, PLEKHG6, LIMS1, CDC123, ENOPH1, RAPGEFL1, TRIM29, SLC1A1, FAM107B, ECT2, THBS2, PBX1, SSRP1, SLC9B2, B3GNT8, SLC7A5, ZC3HAV1L, RCN2, EIF4EBP2, CDHR2, DDIAS, HMGB1, MYO7A, PTTG1, PHLDA1, SUGCT, SLC25A22, PRPS1, TNFSF9, TSPAN3, ACOT8, SMCO2, FANCA, RALB, SPP1, GPBP1L1, CHCHD6, LRCH1, ACSF2, GAREM1, CKAP5, MCIDAS, PGAP3, NOP56, PDCD6IP, ALS2, PDE6A, DCDC2, UGT1A10, BUB1, BTNL3, SLC1A3, TMEM45B, UBE2O, RIOK1, PAPSS2, PUM3, CTSA, NMD3, TRIAP1, UBE2S, DHRS11, ANO6, MYORG, GCNT2, LYPD8, RASSF6, SLC25A34, ARMC10, PAQR5, YBX3, AOC1, PCDH17, SPTBN2, CDC50B, GPA33, ATP8B1, STAP2, GTSE1, CDC45, H2BC5, VAMP8, NHSL1, DRAM1, CDK4, RBM28, SLC39A10, DKC1, CAPN2, B4GALNT2, STRA6, ILF3, MAST2, MEP1A, NOX4, LGALS3, GZMB, SKA1, SLC41A2, CDR2L, STC1, CDC42BPA, ACSS2, SECTM1, INTS13, JAG2, TRIB3, CD164, OAS1, TMIGD1, HTRA3, UGT1A8, CAMK2N1, HELLS, MYO1D, AKR1B10, ACSL4, BMS1, LRRC19, FSTL3, METTL16, LCN2, PTK6, RANBP1, SDCBP2, EGFL6, SYNCRIP, NAAA, CCNO, FAM131B, FTSJ1, LY6E, CBX2, LSM2, GSTO2, UPP1, LRP10, CA12, SESN2, KCNJ11, RNF5, RAN, NUP93, PRXL2A, AFG2A, TRIP13, TIMP1, TCTA, HHLA2, PARP1, DHRS9, IFITM2, PRRX1, PGCKA1, PLA2G3, SEPHS2, ZNF618, TRPM2, SOWAHB, LZTS3, RHOU, CEACAM7, HADHA, LYPD6, SLBP, MMP3, CMAS, CPTP, IARS1, DYRK2, SLC25A20, PRKCD, KIF18B, TMT1A, FAM3D, CAST, DOLPP1, C1orf115, C1orf21, VIPR1, CIP2A, BCAR3, DSCC1, RIPPLY3, ADCY9, MGLL, GPR3, FOXD2, LLGL2, LMBRD1, LEPROT, SERINC1, MATCAP2, OLFML2B, MLX, TJP3, WDR75, PPM1H, ABHD5, TNNI3, HEYL, SNX10, HNRNPU, ZSWIM3, CEP55, COL17A1, LZTS1, MAD2L1, TRIM7, PLIN3, DUSP14, FCGR1A, MAPK13, ZWILCH, MIER3, SLC23A1, ST7, FADS2, STK3, CCDC68, ADAMTS2, VIL1, ALAS1, HADHB, BEST4, PLCE1, GPD1L, NUP133, NADK, SHCBP1, NAT10, CHTF18, ANKRD13B, MOB3B, ESM1, FCGR3A, PSEN1, PACSIN2, HNF1B, GALNT12, CSE1L, PYCR1, LOXL2, KBTBD11, RAB5B, NAT1, NEDD1, AKAP9, ANO10, CPNE7, E2F1, TMEM63C, ALYREF, HSD11B2, SPRED2, BMAL2, COCH, RPL22L1, NCOA4, CHP1, VPS26C, WRAP53, PLS3, ABCD3, NUP205, ATG4D, RFWD3, CAD, SRM, ZMYND19, CCNF, SLC25A23, COL8A1, SLC11A1, HTATIP2, CDHR5, EPB41L4B, PKIB, GAB1, FCN3, CKAP2, ACAA2, SCIN, LZIC, ARHGAP17, WASL, CWH43, NUP85, CPSF3, CST1, PPARG, STC2, ARHGAP44, CPM, XPO4, SMKR1, TLR2, GPR180, CCNB1, DONSON, PRSS8, PLCD1, MRTO4, MISP, MARK2, DSC3, ASCC3, ERCC6L, ANLN, CLMN, DNAI4, SMS, BGN, PLXNA1, ATP6V0D1, PACC1, PTPN14, NEURL1B, EIF5AL1, AGFG2, DDX10, PEX26
Column: mmc1.xlsx-Supplementary_table_5-Unnamed_37

Genes (48): ETV4, ZNF654, GMPR, IL7, DIMT1, GNA11, RPL22L1, BST1, RPS15A, CA12, CCL28, SPPL2A, CLDN2, SNX30, PSAP, SCAMP2, EXOSC9, AQP8, PHF14, TMEM254, TMEM39A, PTK6, CDH3, PTMS, CISD2, FAM234A, CLDN4, ZNF277, LCN2, NDUFS1, HPCAL1, MRPL16, BBLN, GPR15LG, CDKN2B, PANK3, KCNE2, ALDH9A1, APPL2, CRIPTO, SLCO1B3, FAAP24, TMED3, DLX6, TMEM45B, JUNB, ABCG2, MTG2
Column: mmc1.xlsx-Supplementary_table_10-Supplementary_table_10_The_50_top_DEGs_in_LS_sample_groups_Table_shows_the_T-score_Fold_Change_p-value_and_BFB_value_Bayes_Factor_lower_Bound; mmc1.xlsx-Supplementary_table_10-Unnamed_1

Paper: PMC11002576 (part 3 of 3)
